Paper: PMC7105536
Gene lists read by software from the paper's tables and supplementary files (Rummagene). Names were converted to human gene symbols, whatever the organism studied; row order is not kept.

Column: 13770_2020_Article_239.nxml--Gene_symbol
Caption: as compared to untreated DBMSC as shown in Tables 1, 2, 3, 4 and **5**  Glucose effects on DBMSC expression of oxidative genes. DBMSCs were untreated (DBMSC) or treated with 200 mM glucose (TDBMSC) for 72 hEPXAPOETXNRD1EPHX2GCLMGPX1FTH1MSRAOXSR1RNF7SCARA3SQSTM1NUDT1SRXN1PREX1CCSDHCR24GCLCGSSMPV17ATOX1CCL5MPO
Genes (23): MPO GSS PREX1 RNF7 EPX TXNRD1 CCS SQSTM1 GCLC ATOX1 GCLM OXSR1 SRXN1 SCARA3 CCL5 NUDT1 EPHX2 FTH1 APOE MPV17 GPX1 DHCR24 MSRA
